Source: Rummagene, which extracts columns of genes from supplementary tables. Genes are given as human symbols even where the study used another organism, and not in the table's order.

Genes (344): SLC7A5 CD84 ARHGAP30 MSTO1 TPM3 ZNF436 LAMTOR2 NUF2 SPATA46 BUB1 ATP1A4 ATCAY ZNF25 ADAMTSL4 TUFT1 PSMD3 UBE2Q1 FCRL4 EDARADD SHC1 PYGO2 CPAMD8 FAM184B ATP1A2 GATA2 FCGR3B S100A13 HRNR TCF20 FCRL5 LRP11 SPTA1 TTF2 ETV3 ATM SLC39A1 NPAT OPALIN CYP2J2 COPA CSF3 DYNC1I1 GATAD2B NR1I3 SYT11 BLNK FCRL3 BCAN C11orf65 DUSP12 CD244 CRP INTS3 P2RX3 CHD3 NHLH1 PIGM ZMIZ2 ITLN1 CMTM2 TPD52L3 OLFML2B GANC CD46 TMEM79 FCRL6 MECOM PPIL4 PTPRC NFKB1 NECTIN4 THRA NUP210L GSDMA DDR2 CLK2 C1orf226 CD248 NCSTN SNX8 TEX264 STK32A SLC41A1 PCP4L1 PRCC DNTT CGN ADAMTS4 SEMA4A CIB2 LCE2B TNFRSF19 NKX2-3 TET2 FAM78B EFNA3 HAPLN2 MAD1L1 TMEM87A PLA2G4F GOLGA4 GINM1 IL6R LRRC71 KHDC4 SDK2 CNOT12 FGF23 BCL9 RXRG NTRK1 BCL2L15 IMPG2 ADAM15 OR10K1 KCNJ10 UHRF2 OR10Z1 UBE2D3 KCNN3 COX15 PEX19 RC3H1 ISG20L2 AIM2 SLAMF7 PEAR1 ASPA KIRREL1 FCGR3A LTAP1 CUTC ZNF37A CASQ1 ITLN2 TRIM46 NUCKS1 CRABP2 CIART PIPOX ENTPD7 RPN1 SLC9B1 CD247 MMP25 CHRNB2 IVL SMG5 GEN1 FCGR2B SMCP RERE SLC2A9 ZBTB7B RGS5 SELP CFAP263 LMX1A IFT80 CXCL2 GON4L C9orf40 CKS1B ENTREP3 NDUFS2 ARHGAP22 SSRP1 PHGDH VTCN1 OR10T2 SLAMF8 RPS6KA2 AKIRIN1 NUDT1 MEX3A IGSF8 SLAMF9 RSBN1 ZNF496 CCDC91 RIIAD1 C1orf54 ABCA2 CFAP45 UBAP2L SH2D7 SCGN MED24 DAP3 PURB OR10J5 FIRRM CD1E CLNS1A RAB25 TMEM263 HNRNPR ANKRD35 MAP2K2 TRIM59 NPR1 S100A2 ACKR1 FCGR2A PRKAB2 VSIG8 PYHIN1 BRMS1 LY9 USF1 PDE7A DENND4B PEA15 SHE FLG NES EFNA1 KDM1B CARNMT1 VPS39 SLFN5 PIK3CB OR10J1 CAPN3 F5 CCDC190 CNDP2 SCFD2 ZNF106 SMC6 ZNF248 HIVEP2 ADAR FLG2 METTL25B NOS1AP YY1AP1 FCRL1 MANBA SPRR2F ARHGEF11 S100A9 CARMIL1 ZSWIM6 VANGL2 TTC24 MNDA F2RL3 OR6N1 LGALS3 ATF6 PBX1 TAGLN2 NHLRC1 KLHDC9 PRR12 POLR3C ARL14 TSACC COL4A2 SLC25A44 SMC4 KPNA4 ENSA CD5L PTPN22 RIT1 PPIA CREB3L3 RGS4 DCAF8 CADM3 PMF1 IL33 S100A5 PMF1-BGLAP POGLUT3 KCNA2 IFI16 HLCS NGF OR6Y1 SLAMF1 SPATA22 TPMT ZBTB7A CD1B B4GALT3 WARS2 CISD2 GLMP TLL2 PBXIP1 ETV3L EHD4 APCS ZNF33A IGSF9 FCRLA ASH1L TERT HDGF RORC SLC6A4 CRYGB SIRT6 SPRR2B TOMM40L MRPL24 CLYBL CD1A SLAMF6 POLR3GL RAD54L2 CCT3 SH2D2A KDM6B RHBG FCRLB ZNF438 MAB21L3 CYRIA H2AZ2 HOOK1 PRPF3 GLDC EFNA4-EFNA3 FCER1A INSRR AP1B1 SETBP1 CD160 LMNA RIPPLY3 PPOX NDUFS5 ARHGEF2 F11R IQGAP3 KCNJ9 INPP4B PAQR6 ATP8B4 PMVK
Column: 13059_2021_2398_MOESM2_ESM.xlsx-Table_S10_Significant_Genes-Unnamed_2
Caption: ancestry and 6195 African American individuals were performed (Additional file 1 and Additional file **2**)  Additional file 2. Supplementary Tables -Tables S1-S31

Genes (346): AP1B1 TPMT IQGAP3 TPM3 RIT1 ASH1L PTPRC CARMIL1 CD244 GSDMA ENSA ZBTB7B CD1B OR10T2 ARHGEF2 ZNF33A KDM6B CD1E IGSF8 CCDC91 SLC6A4 CD5L FCGR2B KCNA2 CLNS1A ISG20L2 MECOM ETV3L FGF23 TRIM59 NFKB1 SCFD2 TTF2 APCS CFAP45 NR1I3 C11orf65 MAD1L1 IL33 PIPOX NTRK1 NGF SHE SLAMF7 PCP4L1 PMF1-BGLAP ATF6 TUFT1 OR10J5 THRA PYHIN1 PLA2G4F RHBG NHLH1 CKS1B ARHGEF11 DAP3 HIVEP2 NPR1 IMPG2 HLCS TMEM79 MAB21L3 UHRF2 CXCL2 PURB OR10J1 PDE7A ATCAY FCRLB PPOX KLF14 CRABP2 F11R SPRR2B OR6N1 NOS1AP TOMM40L OR6Y1 S100A2 ADAM15 HRNR RNF115 IVL PPIA FAM78B IL6R ANKRD35 CIART SHC1 BUB1 ZBTB7A KCNN3 ATP1A2 MNDA CRP DDR2 DNTT ZNF106 SPRR2F CD248 NECTIN4 ATM WARS2 MAP2K2 NUP210L TPD52L3 FLG2 SH2D2A SLAMF9 ZNF438 IFI16 CCT3 PRCC SDK2 FCGR3B SIRT6 GANC VTCN1 GON4L PEX19 LMX1A CSF3 CD46 NPAT HDGF SLC39A1 STK32A VANGL2 GOLGA4 HOOK1 TCF20 INPP4B FCRL1 SLC9B1 OR10Z1 FCRL3 BCAN ATP1A4 HAPLN2 FCRLA C1orf226 NDUFS5 P2RX3 TET2 C9orf40 POLR3C ZNF496 RSBN1 NUF2 GINM1 ATP8B4 CRYGB CUTC SPATA46 ETV3 SMC4 CADM3 S100A9 GATAD2B SLC25A44 NDUFS2 SYT11 COL4A2 RIPPLY3 SETBP1 SLAMF1 CD1A COX15 FCGR3A CLYBL SCNM1 SEMA4A TNFRSF19 FCGR2A KLHDC9 ZNF248 ZMIZ2 CNOT12 RPN1 PEAR1 CLK2 KHDC4 ITLN2 ARHGAP30 S100A5 ZNF37A ADAR ADAMTS4 MANBA UBE2Q1 TMEM87A TAGLN2 SLAMF6 DCAF8 POLR3GL PHGDH KCNJ9 ARHGAP22 RAB25 KDM1B NKX2-3 PEA15 C1orf54 INSRR PIK3CB AKIRIN1 INTS3 SLC2A9 SLFN5 SLC41A1 FIRRM KIRREL1 ASPA SSRP1 FCRL6 CMTM2 EFNA3 COPA DENND4B CCDC190 SMCP GATA2 NCSTN AIM2 FCRL4 LCE2B MMP25 PRKAB2 DYNC1I1 CHRNB2 NUCKS1 ACKR1 OR10K1 SNX8 USF1 FAM184B CPAMD8 EDARADD TTC24 TRIM46 SMC6 BCL2L15 CISD2 SLAMF8 HNRNPR BRMS1 CD247 RIIAD1 RERE RGS4 NUDT1 OPALIN PYGO2 GLDC RC3H1 DUSP12 IFT80 SELP CARNMT1 PRR12 CD160 NES B4GALT3 SCGN ADAMTSL4 FCRL5 SH2D7 OLFML2B MSTO1 TSACC GLMP SPTA1 CNDP2 MRPL24 TERT UBAP2L LTAP1 MED24 CREB3L3 SPATA22 CIB2 PBXIP1 CHD3 BCL9 LY9 CFAP263 F5 RAD54L2 EHD4 SMG5 F2RL3 FCER1A PMVK CYRIA PSMD3 YY1AP1 FLG RXRG PPIL4 EFNA1 LRRC71 TLL2 IGSF9 S100A13 RGS5 CGN VPS39 PTPN22 CAPN3 ENTPD7 LRP11 PIGM RPS6KA2 GEN1 LMNA ZSWIM6 KCNJ10 NHLRC1 LAMTOR2 BLNK POGLUT3 SLC7A5 KPNA4 PBX1 CASQ1 ZNF25 CYP2J2 MEX3A ENTREP3 VSIG8 RORC H2AZ2 ZNF436 CD84 UBE2D3 PRPF3 PAQR6 PMF1 ITLN1 ABCA2 LGALS3 METTL25B TMEM263 TEX264 ARL14
Column: 13059_2021_2398_MOESM2_ESM.xlsx-Table_S10_Significant_Genes-Unnamed_11
Caption: ancestry and 6195 African American individuals were performed (Additional file 1 and Additional file **2**)  Additional file 2. Supplementary Tables -Tables S1-S31

Genes (8): ATP8B4 TRIM59 CD46 KPNA4 NDUFS5 PPP1R17 CXXC4 SMC4
Column: 13059_2021_2398_MOESM2_ESM.xlsx-Table_S15_eQTL_Colocalization-Unnamed_10; 13059_2021_2398_MOESM2_ESM.xlsx-Table_S15_eQTL_Colocalization-Unnamed_11
Caption: ancestry and 6195 African American individuals were performed (Additional file 1 and Additional file **2**)  Additional file 2. Supplementary Tables -Tables S1-S31

Paper: PMC8243879
